Paper: PMC4320806
Gene lists read by software from the paper's tables and supplementary files (Rummagene). Names were converted to human gene symbols, whatever the organism studied; row order is not kept.

Column: nihms629503.pdf-0-ESR1
Genes (5): TMEM184B, ZNF365, PRDM6, IGF1, LSP1

Column: NIHMS629503-supplement-1.pdf-27-Unnamed_4
Caption: Our discovery phase included eleven studies with GWAS data (Methods, **Supplementary Note 1**)
Genes (11): ANTXR1, TMEM184B, TNNT3, PRDM6, MAGI2, MRTFA, LSP1, PLA2G6, SGSM3, TNRC6B, ZNF365

Column: NIHMS629503-supplement-1.pdf-28-PRDM6
Caption: Our discovery phase included eleven studies with GWAS data (Methods, **Supplementary Note 1**)
Genes (17): CPNE4, GLIS3, RAPGEF1, SGCZ, TMEM71, MGRN1, CCR6, COBL, RBM19, PCDH9, FIP1L1, GATA6, SREBF2, LRIG1, CCL21, TSPAN8, STAU2

Column: NIHMS629503-supplement-1.pdf-29-N_A
Caption: Our discovery phase included eleven studies with GWAS data (Methods, **Supplementary Note 1**)
Genes (5): KCNMA1, ADAMTS12, TBC1D1, WFS1, HTRA1

Column: NIHMS629503-supplement-1.pdf-30-Unnamed_4
Caption: Our discovery phase included eleven studies with GWAS data (Methods, **Supplementary Note 1**)
Genes (9): AK5, PRKN, ZNF365, CYP2C18, BNC2, RAD51B, CASZ1, PLCE1, GPC5

Column: NIHMS629503-supplement-1.pdf-31-N_A
Caption: Our discovery phase included eleven studies with GWAS data (Methods, **Supplementary Note 1**)
Genes (9): RFTN1, SLAMF1, HDAC9, NRP2, MAGI2, LINGO2, GPHN, PRKN, MAML2

Column: NIHMS629503-supplement-1.pdf-32-Unnamed_4
Caption: Our discovery phase included eleven studies with GWAS data (Methods, **Supplementary Note 1**)
Genes (14): SETBP1, CALD1, CYP2C9, LRIG1, PLA2G6, PRIM1, PRDM6, MAGI2, COL18A1, ZNF365, ABRAXAS2, TMEM184B, CCR6, GALNT7

Column: NIHMS629503-supplement-1.pdf-33-MGRN1
Caption: Our discovery phase included eleven studies with GWAS data (Methods, **Supplementary Note 1**)
Genes (11): CHLSN, GDNF, H2AC6, SMYD3, GATA6, GLT1D1, MGRN1, TSHZ1, C1orf198, ESR1, LRGUK

Column: NIHMS629503-supplement-1.pdf-39-Unnamed_0
Caption: Our discovery phase included eleven studies with GWAS data (Methods, **Supplementary Note 1**)
Genes (25): MYBPHL, ALOX12, MED28, NPBWR1, MLNR, RHO, ANXA8L1, ZNF428, ZDHHC2, NOX5, ACOT11, KIT, CRIP3, SNCAIP, CA3, CTPS2, ARL14, SYAP1, TNNT2, GLP2R, KIF1A, NSG1, S100G, RHOU, CXCL5

Column: NIHMS629503-supplement-1.pdf-40-PCNT
Caption: Our discovery phase included eleven studies with GWAS data (Methods, **Supplementary Note 1**)
Genes (28): NMU, POLR1E, ACTL8, RIPK4, WDR86, GPR153, GINS4, L1CAM, C2orf78, SEC14L4, FOXP2, GJB1, ORC1, BRME1, RAET1E, GNG4, MXD1, NINL, NR6A1, DLL1, CCDC77, GPR55, LMAN1L, AGMAT, TMEM205, GAB4, ZNF667, IL6

Column: NIHMS629503-supplement-1.pdf-41-PKHD1
Caption: Our discovery phase included eleven studies with GWAS data (Methods, **Supplementary Note 1**)
Genes (29): LRFN1, PURG, CHST10, GOLGA8A, NAA10, DKC1, SERTAD2, GCNT4, EIF5AL1, ARFRP1, IGF1R, FRRS1L, NOX1, COL20A1, S100A8, ATP6V1D, KLF17, RPL39L, LIAS, HOXD13, FHL3, EIF4A1, EBF3, NEURL2, KLRC1, SLC4A3, SLC16A12, UBE2G2, COL27A1

Column: NIHMS629503-supplement-1.pdf-42-POM121L10P
Caption: Our discovery phase included eleven studies with GWAS data (Methods, **Supplementary Note 1**)
Genes (23): KLF8, TULP1, HAL, SPOCD1, BBOX1, KANSL2, OR10AD1, ASCL4, CDC14A, ZSWIM8, STX1B, ZNF714, TRIM8, NNMT, LYAR, EI24, KRT38, IL34, TNNT1, NUDT9, GATA4, TIRAP, OR52B6

Column: nihms629503.nxml--Gene2
Caption: analysis (Supplementary Table 4), we identified seven independent loci significantly associated (P<5×10−8) with DA (**Table 1**)  SNPs associated with mammographic dense area (DA), non-dense area (NDA) and percent density (PD)PAREGESR1ZNF365LSP1IGF1TMEM184BSGSM3, MKL1PRDM6
Genes (8): IGF1, TMEM184B, ZNF365, OCA2, ESR1, PRDM6, AREG, LSP1
